Paper: PMC8850689
Source: Rummagene, which extracts columns of genes from supplementary tables. Genes are given as human symbols even where the study used another organism, and not in the table's order.

Column: ERJ-00142-2021.SUPPLEMENT.pdf-0-Gene; ERJ-00142-2021.SUPPLEMENT.pdf-0-Ensembl_ID
Genes (36): CD55, CHIT1, ARFGAP1, IL10RA, CD40, IL1B, IFNG, HSP90B1, IL4, AGER, CPA3, IL6, IL1R2, CMA1, IL10, GATA3, CCR6, IL3, IL2RA, FKBP5, CSF2, IL12B, CX3CL1, GZMB, CCL11, CD163, ELANE, IL12A, IL33R, EPX, IGF2, CCL5, IL5, HLA-DQA1, CCL23, CHI3L1

Column: ERJ-00142-2021.SUPPLEMENT.pdf-1-ENSG00000169194
Genes (39): SFTPB, IL17A, TGFB1, ACER2, MPO, TGFB3, IL33, IRF8, IRF5, IL17RB, TNFRSF11A, SFTPD, TSLP, OLR1, IL17RA, VCAM1, IL26, SFTPA2, TRIM33, ACER1, APOA1, TNF, SELE, TLR2, TRAF3IP2, SELP, TNFSF10, KITLG, PYCARD, PDGFB, APOA4, KIT, IL25, TNFRSF11B, NGF, NFKB2, SFTPC, ISG15, LRRN4

Column: ERJ-00142-2021.SUPPLEMENT.pdf-8-Unnamed_0
Genes (48): IL2RA, TRAF3IP2, IL17RB, IL10, SPARCL1, ISG15, FGL2, CX3CL1, CPA3, CHI3L1, IL17A, CSF2, TAS2R14, MS4A15, SPRR3, APOA4, PTGS1, TRIM33, TBX21, VCAM1, TGFB3, PLPP1, SMPD2, HPGDS, CERS2, MRPL43, SCGB1A1, SFTPD, LEP, CCL23, PDGFB, C9, CERS4, CD163, RASD2, FGA, SPP1, CFI, MAGI1, APOE, SGMS2, ARFGAP1, SERPINA3, C8G, TNF, IL4, IL1R2, SELE

Column: ERJ-00142-2021.SUPPLEMENT.pdf-14-Unnamed_0
Genes (22): CCL23, GSTP1, APOE, C9, CHI3L1, GZMB, CFI, CHIT1, SCGB1A1, IFNG, TSLP, IGF2, TGFB1, MMP1, MGP, SFTPB, SMPD3, TNFRSF11A, APOA1, S100A12, SERPINA3, IL6

Column: ERJ-00142-2021.SUPPLEMENT.pdf-15-
Genes (20): GBA1, CHI3L1, CCR6, RGS18, SERPINA3, SPARCL1, TAS2R3, SPTLC3, APOE, APOA1, CCL11, RTKN2, MMP1, IL25, IL3, MOCOS, OLR1, AGER, CRISP3, KITLG

Column: ERJ-00142-2021.SUPPLEMENT.pdf-19-Gene
Genes (7): FGL2, PSORS1C2, IRF8, SFTPD, SERPINA3, SERPINA1, C8G

Column: ERJ-00142-2021.nxml--Unnamed_1
Caption: 10 proteins were confirmed to be significantly different between SA and MMAin both cohorts (**table 3**)  Proteins successfully validated in both the U-BIOPRED and the BIOAIR cohortBIOAIRSERPINA3APOEC9CCL23CFIIL6SMPD3TNFRSF11ATGFB1GSTP1
Genes (10): IL6, SMPD3, APOE, CCL23, C9, CFI, SERPINA3, TGFB1, GSTP1, TNFRSF11A

Column: ERJ-00142-2021.pdf-31-All_groups
Genes (8): ECM1, SMPD2, CERS3, TAS2R10, CHIT1, TAS2R38, NCOA2, TNNI3

Column: ERJ-00142-2021.pdf-31-Unnamed_0
Genes (11): IGF2, FETUB, HRG, IL3, IL10, IL4, GATA3, DLG3, IFNG, FGL2, IL1B

Column: ERJ-00142-2021.pdf-31-Unnamed_1
Genes (10): IL17RB, IL1R2, KITLG, IL17RA, IL10RA, IL33, LEP, IL25, KRT1, LPA

Column: ERJ-00142-2021.pdf-31-Unnamed_2
Genes (10): NGF, NPSR1, MMP10, MDC1, MS4A15, MRPL43, MGP, MMP7, MOCOS, NOS2

Column: ERJ-00142-2021.pdf-31-Unnamed_3
Genes (9): SFTPD, PSORS1C2, PLPP1, ROS1, SGMS1, SELE, SELP, SFTPB, PSORS1C1

Column: ERJ-00142-2021.pdf-31-Unnamed_4
Genes (5): TNFRSF11B, VCAM1, TRAF3IP2, TRIM33, UGCG

Column: ERJ-00142-2021.pdf-31-MMA
Genes (10): HSP90B1, CSF2, CERS1, IL5, IL33R, IL12A, IL6, ANXA2, CRISP3, IL26

Column: ERJ-00142-2021.pdf-31-Unnamed_5
Genes (9): TGFB1, TNFSF10, PTGS2, TSLP, RTKN2, NAPSA, PYCARD, RAB31, NR3C1

Column: ERJ-00142-2021.pdf-31-SAn
Genes (11): SFTPC, IL2RA, RASD2, PTGS1, HMGCR, HPGDS, KCNB2, CERS4, MPO, C9, CD163
